Paper: PMC11216947
Source: Rummagene, which extracts columns of genes from supplementary tables. Genes are given as human symbols even where the study used another organism, and not in the table's order.

Column: CPR-57-e13621.nxml-TABLE_1-Molecules
Genes (7): SNCA, MAPK8, PCBP1, HERC2, MIOX, FTH1, SFXN1
